Gene lists read by software from the paper's tables and supplementary files (Rummagene). Names were converted to human gene symbols, whatever the organism studied; row order is not kept.

Genes (706): A1BG, ABCA2, ABCA7, ABCB6, ABCC3, ABTB1, ACAD10, ACADS, ACADVL, ACAP3, ACBD4, ACCS, ACSL1, ACSS1, ADAM8, ADGRF4, ADIRF, ADSS1, AHNAK2, AIM2, AK1, ALDH2, ALDH3B1, ALDOC, ALKBH7, AMN, AMPD3, AMT, ANKRD29, ANKZF1, ANO8, ANXA11, ANXA4, AP5Z1, APBB3, APOBEC3G, APOE, APOL1, APOL2, APOL3, AREG, ARFGAP1, ARHGAP25, ARHGAP27, ARHGAP4, ARLN, ARMC12, ARMCX3, ARRDC2, ARRDC3, ARSA, ARVCF, ASAP3, ASIC3, ASS1, ATG16L2, ATOSA, ATOSB, ATP2B4, ATP9A, B3GNT3, B4GALNT4, B9D1, BBC3, BCL3, BCO2, BIN1, BLVRB, BMF, BMP1, BNIP3, BPHL, BRSK1, BST2, BTN2A2, BTN3A1, C11orf91, C14orf93, C1QTNF6, C1R, C1RL, C20orf204, C6orf141, C8orf82, CA11, CA12, CA9, CACFD1, CACNB3, CACNG7, CALCOCO1, CALCR, CAMK2D, CAPG, CAPRIN2, CAPS, CARD19, CARD6, CAT, CATSPER1, CCDC142, CCDC159, CCDC28B, CCDC78, CCNG2, CCNL2, CCS, CD22, CD58, CDC42BPG, CDK10, CDK20, CDK5RAP3, CEACAM19, CEBPD, CERCAM, CERS4, CFAP206, CFI, CFP, CHRM3, CIMAP1B, CLBA1, CLDN4, CLDN7, CLIC3, CLIP4, CLK2, CLK4, CLSTN3, CNGA1, CNIH3, CNTNAP1, COA5, COL17A1, COL18A1, COL27A1, COL6A1, COL6A2, COL7A1, COLGALT2, CPE, CPEB2, CPNE7, CRACR2B, CREB3L3, CREBRF, CRELD1, CRTAM, CSAD, CSF1, CSF1R, CSNK2B, CSPG4, CTSD, CTSF, CUL7, CXXC4, CYP1B1, CYSRT1, CYTH2, DALRD3, DAPK2, DBNDD1, DBP, DCAF8, DDR1, DEPP1, DGKQ, DGLUCY, DHRS1, DHRS3, DHX58, DLG4, DMAP1, DNAAF8, DNAH1, DNAH2, DNAJB2, DNAJC28, DOC2A, DPCD, DSC2, DTX3, DUSP4, DUSP5, DYNC2I1, ECHDC2, EFEMP2, EML2, EML6, ENGASE, ENO2, ENO3, ENPP1, ENTPD4, ENTPD8, EPHB6, EPHX1, EPOR, ERV3-1, ESPN, ETFB, ETV1, FAM174B, FAM193B, FAM78B, FBXO2, FBXO32, FBXO44, FCGBP, FCGRT, FCHSD1, FCSK, FFAR4, FHIP2B, FKBP8, FLYWCH1, FN1, FOXQ1, FPR1, FSCN1, FUCA1, FZD1, GABBR1, GABRE, GALNT12, GBP4, GCKR, GDF15, GDPGP1, GGCX, GGT1, GHDC, GIGYF1, GIPR, GJB2, GLI4, GLRX, GNG7, GOLGA2, GPD1, GPR35, GPR55, GPRIN2, GPX3, GRAMD4, GRIPAP1, GSTM2, GYS1, H2BC5, H6PD, HAGHL, HBP1, HCAR1, HDAC10, HDAC11, HDAC5, HELZ2, HES2, HEXD, HFE, HID1, HLA-DMA, HLA-DPA1, HMGCL, HOOK2, HSD17B8, HSF4, HVCN1, ICA1, ICAM1, ID1, ID3, IDUA, IFI27, IFI27L2, IFI35, IFITM10, IFT43, IGFBP6, IHH, IL11RA, IL17RC, IL17RE, INPPL1, IP6K2, IQSEC2, IRAK2, IRF2BPL, IRF3, IRF7, ITGA1, ITGA10, ITGA2, ITGA5, ITGB4, ITPKC, IZUMO4, JAG2, JAK3, JOSD2, JUNB, KCNN4, KCTD11, KDM4B, KIFC2, KLC4, KLF7, KLF9, KLHDC9, KLHL24, KMT5C, KRT15, KRT19, L3MBTL1, LAMA5, LAMB2, LCA5, LDHD, LENG8, LFNG, LGALS3, LGALSL, LGR4, LHPP, LIPG, LIPH, LMBR1L, LMNTD2, LNX1, LONRF2, LPIN3, LRP1, LRP10, LRP5, LRSAM1, LSMEM1, LTB4R, LTB4R2, LTBP1, LTBP3, LTK, LXN, LY6G5B, LYZ, MAFK, MAGED1, MAGED2, MAMDC4, MANSC1, MAPK12, MAPK13, MAPK8IP3, MAPRE3, MARCKSL1, MATCAP1, MEF2C, MEGF6, MEGF8, MFNG, MGST3, MIB2, MICAL1, MICALL2, MILR1, MKNK2, MLXIPL, MMP28, MNMIP1, MOSPD3, MOV10, MPND, MR1, MRI1, MROH6, MRPL53, MSS51, MST1R, MTMR11, MVP, MX2, MXD4, MXRA8, MYDGF, MYL5, MYLIP, MYO18A, MZF1, MZT2B, NADSYN1, NAT14, NATD1, NBEA, NBEAL2, NDRG1, NDUFA13, NEBL, NECAB3, NEIL1, NFKBIZ, NICN1, NISCH, NLRC5, NLRP1, NME3, NMNAT2, NOL3, NOXA1, NPHP1, NR4A2, NRBP2, NRG2, NTNG2, NUDT18, NYAP1, OAS1, OAS2, OASL, OBSCN, OBSL1, OCEL1, OGT, OPRL1, ORAI3, OSBPL5, OSBPL7, OSCP1, OXLD1, P2RX6, PABPC1L, PALM, PAN2, PAQR6, PARP10, PARP3, PATL2, PBXIP1, PCDHB10, PCDHB11, PCED1A, PCSK4, PDE2A, PDK4, PDZD7, PET100, PEX11A, PEX11B, PEX39, PFKFB4, PGF, PGGHG, PHETA1, PHEX, PHPT1, PI16, PIGQ, PIK3C2B, PLAAT3, PLAT, PLB1, PLD1, PLEKHB1, PLEKHG4, PLIN2, PLLP, PLXNA2, PLXNA3, PLXNB3, PNPLA2, PNPLA7, POFUT2, POLD4, POLL, POLR2J3, PPARGC1A, PPFIA4, PPFIBP2, PPOX, PPP2R5B, PRDX5, PRICKLE4, PROM2, PRR5L, PRRT2, PSAP, PSMB9, PSMG2, PTGES, PTPRH, PTPRS, PYGB, PYROXD2, RAB17, RAB20, RAB3A, RAB3B, RAB3D, RABAC1, RALGDS, RBIS, RCOR2, REC8, RGL2, RGS9, RHOF, RNASEL, RNF128, RNF207, RNF215, RNF43, RNF44, ROBO3, ROBO4, RPH3AL, RRAS, RSPH3, RTN2, S100A13, S100A4, SAMSN1, SATB1, SCNN1A, SCNN1D, SCPEP1, SCRN2, SDR16C5, SEC14L2, SEC31B, SECTM1, SELENBP1, SELENOW, SELPLG, SEMA3B, SERPINA1, SERPINB1, SEZ6L2, SH3TC1, SH3TC2, SHISAL1, SIGIRR, SIN3B, SIRT4, SIRT7, SKAP2, SLC16A5, SLC17A5, SLC20A1, SLC25A27, SLC25A37, SLC26A6, SLC27A1, SLC37A2, SLC40A1, SLC43A2, SLC4A3, SLC67A1, SLFN5, SMARCD3, SMIM1, SMIM14, SNCG, SNX21, SOX4, SPATA20, SPDEF, SPEG, SPG7, SPINT1, SPOCD1, SPOCK3, SPPL2B, SPRED1, SPRED3, SPRY1, SPRY4, SPSB2, SQSTM1, SREBF1, SSH3, ST6GALNAC2, ST6GALNAC6, STAT2, STAT6, STING1, STMN3, STX4, STXBP2, SUFU, SUN3, SYNGAP1, SYNPO, SYT12, SYT17, SYTL1, TAF1C, TAPBPL, TBC1D17, TBXAS1, TCAF2, TCEA2, TCEA3, TCIRG1, TCN1, TCP11L2, TECPR1, TENT5A, TEP1, TFEB, TFF1, TFF2, TFF3, TGM1, THBD, THBS3, TIMP3, TLR4, TMC6, TMEM120A, TMEM134, TMEM141, TMEM178A, TMEM218, TMEM219, TMEM234, TMEM255B, TMEM259, TMEM45B, TMEM53, TMEM63A, TMEM67, TMPRSS9, TMTC2, TNFRSF14, TNS4, TNXB, TOGARAM2, TPCN1, TPD52L1, TPM2, TRADD, TRAF1, TRAPPC6A, TRIB2, TRIM22, TRIOBP, TRPM4, TRPT1, TRPV2, TSC22D1, TSC22D4, TSNAXIP1, TSPAN10, TSPAN15, TTC21A, TTLL3, TUBA1A, TUBG2, UBA7, ULK1, UNC5CL, USP35, VAMP2, VAMP8, VASN, VAT1, VEGFA, VIPR1, VLDLR, VMA22, VMAC, VPS37D, VPS9D1, VSIG1, VSTM2L, VWA1, WBP1, WDR19, WDR45, WDR90, WDR97, WFDC3, WHRN, WWTR1, YPEL3, YPEL5, ZBTB22, ZBTB48, ZBTB7B, ZBTB7C, ZC3H12A, ZFYVE28, ZNF276, ZNF345, ZNF385A, ZNF397, ZNF467, ZNF513, ZNF514, ZNF572, ZNF589, ZNF688, ZNF821, ZSCAN16, ZSWIM4, ZSWIM8
Column: 41467_2022_34559_MOESM3_ESM.xlsx-Figure_2-Unnamed_2

Genes (704): ABCC4, ABCF2, ABHD5, ABL2, ACAT2, ACTN1, ADGRB2, ADGRG6, ADK, AEN, AFG2A, AGPAT5, AHCTF1, AHCY, AIMP2, AKAP12, ALDH1B1, ALG8, ALPP, AMOTL2, ANKRD1, ANLN, ANP32B, ANP32E, ANXA3, AOX1, APOBEC3B, ARHGAP10, ARHGAP11A, ARHGAP19, ARHGEF10, ARL6IP1, ARRB2, ASAH2, ASCC3, ASF1B, ASNS, ASPM, ASXL2, ATAD2, ATAD5, ATG3, AURKA, AURKB, B3GALNT2, BAG2, BAZ1B, BCL7A, BICC1, BLM, BLMH, BMAL2, BMPR1B, BORA, BRCA1, BRCA2, BRI3BP, BRIP1, BTBD10, BTG3, BUB1, BUB1B, C19orf47, C1QBP, C4orf46, C8orf33, C9orf40, CACNA2D1, CACYBP, CAMK4, CAP2, CASZ1, CAV1, CAVIN4, CBFB, CBX1, CCBE1, CCDC15, CCDC18, CCDC85C, CCDC86, CCN1, CCNA2, CCNB1, CCNB2, CCP110, CCT5, CCT6A, CD83, CDC14A, CDC20, CDC25A, CDC25C, CDC45, CDC6, CDCA2, CDCA3, CDCA4, CDCA5, CDCA7, CDCA7L, CDCA8, CDH4, CDK1, CDK14, CDK6, CDKAL1, CDKL1, CDKL2, CDKN3, CDV3, CEBPG, CENPA, CENPF, CENPI, CENPK, CENPL, CENPM, CENPN, CENPO, CEP135, CEP55, CEP97, CGAS, CHAF1A, CHAF1B, CHCHD3, CHD1, CHEK1, CHML, CHSY3, CIP2A, CKAP2L, CKAP5, CKS2, CLIC5, CLN6, CLSPN, CMKLR2, CMSS1, CNKSR3, CNN3, COBLL1, COL12A1, COL8A1, CPAP, CRIM1, CSE1L, CTPS1, CXCR4, CYCS, DAW1, DBF4B, DCTPP1, DDAH1, DDIAS, DDX10, DDX21, DDX39A, DDX46, DEPDC1, DEPDC1B, DHFR, DHX33, DHX37, DHX9, DIAPH1, DNA2, DNMT1, DOCK2, DONSON, DSCC1, DST, E2F8, EBNA1BP2, EDN1, EEF2KMT, EEIG2, EFEMP1, EGFR, EIF1AX, EIF3J, EIF4EBP1, EIF5B, ENOPH1, ENOX1, EP400, ERCC6L, ERCC8, ETS1, ETS2, EXO1, EXOSC8, EXPH5, EZH2, FAM111A, FAM111B, FAM13C, FAM169A, FAM222A, FAM81A, FANCA, FANCB, FANCD2, FANCE, FANCI, FANCM, FARSB, FAT1, FAT3, FEN1, FH, FIGN, FIRRM, FJX1, FKBP5, FLG, FOSL1, FOXC1, FOXM1, FRAS1, FRMD6, FSTL1, G3BP1, GADD45B, GALNT13, GART, GAS2L3, GATAD2A, GCH1, GEMIN4, GEMIN5, GEN1, GFM1, GGCT, GINS2, GINS3, GINS4, GLI3, GLIS3, GLRB, GMPS, GOT1, GPATCH4, GPHN, GPR137C, GPR19, GPX8, GRWD1, GTF2H2, GTPBP4, GTSE1, GUF1, GXYLT1, H2AC20, H2AX, H2AZ1, HASPIN, HAT1, HAUS2, HAUS8, HELLS, HFM1, HHIP, HIC1, HIPK2, HJURP, HMGB2, HMGB3, HMMR, HOGA1, HOMER2, HOXB9, HSP90AA1, HSP90AB1, HSPA4L, HSPA8, HSPA9, HSPD1, HUWE1, IGF2BP2, IGFBPL1, IL11, ILDR2, ILF2, IMP4, INCENP, ING3, IPO5, IPO9, IQGAP3, ISOC1, ITGB3BP, ITPR2, KBTBD11, KIF11, KIF14, KIF15, KIF20A, KIF22, KIF23, KIF24, KIF2A, KIF2C, KIF4A, KIF5B, KIFC1, KNL1, KNSTRN, KNTC1, KPNA2, KPNB1, KRTAP2-3, LAMB1, LARS1, LAS1L, LAYN, LBR, LCOR, LDLRAD3, LIG1, LIMCH1, LIPE, LMNB2, LRPPRC, LRRC20, LRRC59, LRRC8C, LRRC8D, LRRCC1, LRRFIP2, MAD2L1, MAP1B, MAP2, MAP7D3, MARS2, MASTL, MATN2, MBNL3, MCM10, MCM2, MCM3, MCM4, MCM5, MCM8, MCMBP, MDN1, ME2, MELK, MFAP3L, MKI67, MMACHC, MMS22L, MRE11, MRPL3, MRPS27, MRTO4, MSH2, MSRB3, MTCL2, MTFR2, MTHFD1, MTHFD1L, MTHFD2, MTOR, MYBBP1A, MYBL1, MYCBP2, MYH10, NAA15, NASP, NAV2, NAV3, NCAPD2, NCAPD3, NCAPG, NCAPG2, NCAPH, NCAPH2, NCBP1, NCBP3, NCEH1, NDC80, NDUFAF4, NEGR1, NEIL3, NEMP1, NEU3, NEURL1B, NIN, NIP7, NOL10, NOL11, NOL6, NOLC1, NOP14, NOP56, NOP58, NPM3, NR2C2AP, NRF1, NRGN, NRK, NSMAF, NT5DC2, NUCKS1, NUCLEOLIN, NUDT21, NUF2, NUP107, NUP153, NUP155, NUP188, NUP205, NUP43, NUP50, NUP58, NUP85, NUP93, NUP98, NUSAP1, ODC1, OGFRL1, OIP5, ORC1, ORC5, ORC6, OSBPL6, OTUD6B, OXCT1, PA2G4, PABPC4, PACC1, PAICS, PAK1IP1, PAPSS2, PAQR3, PAQR4, PARP1, PAXIP1, PBK, PBX3, PCLAF, PCLO, PCNA, PCOLCE2, PDCD1LG2, PDE1C, PDE3B, PDGFC, PDPR, PDS5B, PDSS1, PEA15, PEG10, PGM2, PHGDH, PHTF2, PKNOX1, PKP2, PKP4, PLAU, PLK1, PM20D2, PMF1, PNO1, POGLUT3, POLA1, POLA2, POLH, POLQ, POLR1B, POLR1E, POLR2D, POLR3G, POU2F1, PPARGC1B, PPID, PPIF, PPIL1, PPM1E, PPM1G, PPME1, PPRC1, PRC1, PRDM5, PRIM2, PRKDC, PRPF19, PRPF4, PRPF8, PRPS1, PRPS2, PRR11, PSAT1, PSIP1, PSMG1, PTDSS1, PTGER4, PTPN11, PTPN2, PUM3, PUS7, QSER1, QTRT2, RAB3IP, RABEPK, RACGAP1, RAD1, RAD18, RAD51AP1, RAD51D, RAD9B, RAN, RANBP1, RANGAP1, RAPH1, RBBP8, RBL1, RCC1, RELN, RFC4, RFTN1, RFWD3, RGMB, RGS4, RHNO1, RIF1, RIOK1, RNASEH2A, RPA1, RPA2, RPF2, RPL22L1, RPP40, RRM1, RRM2, RRP12, RRP15, RRP1B, RSPH4A, RTKN2, RUVBL1, RXYLT1, SAAL1, SACK1D, SAP130, SAPCD2, SASS6, SCAF4, SCLT1, SCML2, SCN5A, SCUBE3, SEH1L, SEMA3D, SEMA7A, SERBP1, SERTAD4, SET, SETMAR, SF3A3, SF3B3, SF3B4, SFMBT1, SGK1, SGO2, SGTA, SHANK2, SHMT2, SIGMAR1, SKA1, SKA3, SKP2, SLC25A15, SLC25A33, SLC36A1, SLC3A2, SLC7A2, SLC7A5, SLF1, SLIT2, SMC1A, SMC2, SMC3, SMC4, SMCHD1, SMG1, SMG9, SMS, SNAI2, SNRNP40, SNRPD1, SOAT1, SORD, SPAG5, SPC24, SPC25, SPDL1, SPEN, SPIN4, SRGN, SRM, SSRP1, SSX2IP, STIL, STMN1, STS, SUPT16H, SUSD5, SUV39H1, SYNE1, SYNE2, TAF1A, TCEANC2, TCERG1, TCF19, TCP1, TDP1, TFAM, TFRC, THAP4, THOC1, THSD4, TICRR, TIMELESS, TIMM9, TJP2, TLCD4, TLN2, TLNRD1, TMEM106C, TMEM209, TMEM237, TMEM38B, TMEM97, TMPO, TOMM34, TOMM40, TOP2A, TOP3A, TOR3A, TPX2, TRAM2, TRAP1, TRIM6, TRIO, TRIP13, TTF2, TTK, TTL, TTLL5, TYMS, UAP1, UBE2C, UBE2S, UBIAD1, UBR7, UCHL3, UCHL5, UCK2, UCP2, UHRF1, UPF3B, URB1, USP1, USP13, USP31, UTP20, UTP4, UTRN, VCAN, VGF, VGLL3, VRK1, WBP11, WDHD1, WDR12, WDR3, WDR35, WDR43, WDR76, WWC1, WWC2, XPO4, XPO5, XPOT, XRCC5, YARS1, YEATS4, ZBTB2, ZC3H13, ZFHX3, ZNF106, ZNF280C, ZNF488, ZNF681, ZNF684, ZNF699, ZNF829, ZNF850, ZNHIT6, ZWILCH, ZWINT
Column: 41467_2022_34559_MOESM3_ESM.xlsx-Figure_2-Unnamed_5

Genes (1130): A1BG, ABAT, ABCB9, ABCC3, ABCC6, ABCD1, ABCD2, ABCG1, ABCG2, ABHD4, ABLIM2, ABTB1, ACOT1, ACOT7, ACOX2, ACSL1, ACSS1, ACSS2, ACSS3, ADAMTS13, ADAMTS9, ADGRF5, ADGRG1, ADGRL3, ADHFE1, ADIRF, ADRB1, AGFG2, AGO4, AGPAT4, AGR2, AHNAK2, AHRR, AIM2, AK5, AKR1C3, ALDH3A1, ALDH3A2, ALDOC, AMPD3, AMY2B, ANGPT1, ANGPTL2, ANKLE1, ANKRD35, ANO2, ANO7, ANO8, ANTXR2, ANXA10, ANXA11, APBB1, APLP1, APOBEC3D, APOC1, APOL3, AQP1, AQP3, AQP5, AR, ARHGAP24, ARHGAP4, ARHGAP40, ARHGAP5, ARHGEF3, ARID5B, ARL6IP5, ARMC12, ARMCX1, ARMCX3, ARRB1, ARRDC4, ARSL, ARVCF, ASB2, ATL1, ATOSA, ATOSB, ATP11A, ATP1A1, ATP1B1, ATP2A3, ATP7A, ATP8A1, AXIN2, B3GNT3, B3GNT7, B3GNT8, B3GNT9, B4GALNT4, B4GALT1, BAG1, BAHCC1, BAIAP3, BAMBI, BAZ2B, BBC3, BBS12, BCAM, BCL3, BCL6, BDH2, BHLHE41, BIN1, BLVRA, BMERB1, BMF, BNIP3, BRD3OS, BSN, BTBD19, BTBD9, BTN3A1, BTN3A3, C11orf86, C19orf12, C1R, C1RL, C2, C20orf96, C2orf15, C2orf81, C6orf141, C9orf152, CA11, CA12, CA9, CABLES1, CACFD1, CACNA1H, CACNB3, CALCOCO1, CALHM3, CAMK1D, CAMKK1, CAMSAP3, CAPN3, CAPN8, CAPS, CARD19, CASTOR1, CASTOR2, CAT, CBLB, CBLN3, CCDC146, CCDC159, CCDC24, CCDC28B, CCDC40, CCDC50, CCDC71L, CCDC88B, CCNG2, CCNP, CCR1, CCRL2, CD14, CD22, CD58, CD74, CD96, CD99L2, CDADC1, CDC42EP2, CDCP1, CDH11, CDHR4, CDKN1A, CEACAM19, CEBPB, CELSR1, CEMIP2, CEP19, CEP68, CERS4, CFAP206, CFAP263, CFAP44, CFAP57, CFB, CFI, CFP, CGNL1, CHPF, CHPF2, CHST3, CHSY1, CIC, CLDN2, CLDN4, CLEC2B, CLIC6, CLIP4, CLSTN3, CLU, CMKLR1, CNFN, CNTN1, CNTNAP1, CNTNAP3, COL11A2, COL17A1, COL21A1, COL4A5, COL4A6, COL6A1, COL7A1, COL9A3, COLGALT2, COLQ, CPE, CPEB2, CPNE5, CPNE7, CPT1C, CRABP2, CRACR2B, CRAT, CREB3L1, CREB3L3, CREBRF, CRIP2, CROT, CSF1, CSF1R, CSF3, CSGALNACT2, CSPG4, CST1, CST3, CST4, CTDSP2, CTHRC1, CTSD, CTSO, CTSS, CUBN, CUL7, CXXC5, CYB561, CYB5R2, CYP1A1, CYP1B1, CYP4F12, CYP4V2, CYP51A1, CYSRT1, CYTH2, CYTH4, DBP, DCUN1D3, DDAH2, DDIT4, DDR1, DENND2D, DEPP1, DGAT2, DHCR7, DHRS7, DISP3, DIXDC1, DLG5, DMPK, DNAH1, DNAH2, DNAJB2, DNAJB9, DNASE2, DOCK3, DOK6, DPYSL2, DPYSL3, DRAM1, DRC12, DSC2, DUSP28, DUSP6, DYNC2I1, DYNC2LI1, DYRK1B, ECE1, EEIG1, EFNA1, EGF, EGLN3, EHD3, EHF, ELF3, ELOVL6, EML1, EML6, ENDOD1, ENTPD8, EPHA4, EPHA7, EPHB3, EPHB6, EPHX1, EPOR, ERBB3, ERBB4, EREG, ERN1, ESR2, ETV1, ETV6, ETV7, EVC, F2RL1, F2RL2, F2RL3, F8, FAAH, FADS2, FAM114A1, FAM151B, FAM222A, FAM43A, FAM47E, FAM89B, FAM8A1, FANCF, FANK1, FASN, FAXDC2, FBN1, FBXL20, FBXL8, FBXO2, FBXO32, FCGBP, FCGRT, FCHSD1, FDFT1, FFAR4, FGF14, FIBCD1, FKBP7, FLRT2, FMO5, FMOD, FN1, FNDC4, FOXO4, FRAT2, FSCN2, FUZ, FZD4, FZD8, GAA, GABARAPL1, GABARAPL2, GABBR1, GABRB1, GABRR2, GAL3ST4, GALNT1, GAREM1, GAS2L1, GAS7, GBP2, GBP4, GCHFR, GDF15, GGCX, GGPS1, GGT1, GID4, GIPR, GLCE, GLDN, GLRX, GMFG, GNG7, GNMT, GOLGA2, GOLGB1, GPC1, GPR135, GPR153, GPR157, GPR162, GPR173, GPR35, GPR55, GPR87, GPRASP1, GPRC5C, GRAMD2B, GRIN2A, GRK5, GSE1, GSN, GYPC, H6PD, HAL, HAS2, HAS3, HBP1, HCAR1, HCN2, HDAC5, HES2, HES7, HEXIM1, HID1, HLA-DMA, HLA-DMB, HLA-DPA1, HLA-DRA, HLA-DRB1, HMCN1, HMG20B, HMGB3, HMGCR, HMGCS1, HOOK2, HPCAL1, HPGD, HS1BP3, HSD11B1L, HSD17B3, HSF4, HTR7, ICAM1, ID4, IDH1, IDI1, IDS, IDUA, IER3, IER5L, IFI16, IFI35, IFI6, IFITM1, IFITM10, IFITM3, IFT57, IGDCC4, IGF1R, IGFBP4, IGSF9, IHH, IL1B, IL1R1, INPP5A, INPPL1, INTS6L, IP6K2, IQSEC2, IRAK2, IRF2BPL, IRF7, IRF9, IRX5, ISG20, ITFG1, ITGA1, ITGA10, ITGB5, ITIH4, ITLN1, IZUMO4, JAK3, JAKMIP2, JMY, JUNB, JUP, KCNA6, KCNAB2, KCNH3, KCNK6, KCNMA1, KCNN4, KCTD21, KDM3A, KDM4B, KIF3C, KLF17, KLF3, KLF9, KLHDC9, KLHL3, KLRC2, KLRC3, KPNA5, KRCC1, KRT15, KRT19, LAIR2, LAMA5, LARGE1, LCA5, LDB1, LDHD, LEFTY1, LFNG, LGALS9, LGALSL, LGMN, LGR5, LHFPL2, LHPP, LHX6, LIAT1, LIFR, LIPG, LLGL2, LMBRD1, LMNTD2, LMTK3, LONRF2, LPIN1, LPIN2, LPL, LRGUK, LRP1, LRP10, LRP12, LRP1B, LRP5, LRRC56, LSP1, LSS, LTBP1, LTBP3, LTBR, LURAP1L, LXN, LY6E, LYG1, LYPD3, LYRM9, LYZ, LYZL4, LZTS2, MAGED1, MAGED2, MAGI1, MAL, MAL2, MAMDC2, MANSC1, MAP1A, MAP3K10, MAP3K12, MAP3K5, MAP3K8, MAPK13, MAPK8IP3, MAPT, MARCKSL1, MAST3, MBTD1, MDFI, MDH1B, MEGF11, MEGF9, MEX3A, MEX3C, MFAP2, MFSD6, MGST2, MIA2, MID1, MINDY1, MINPP1, MKRN1, MLXIP, MLXIPL, MMP11, MMP14, MMP15, MMP16, MORC4, MOSMO, MPG, MROH8, MRPL34, MST1, MST1R, MTHFR, MUC1, MUC5B, MX2, MXD4, MXI1, MXRA8, MYD88, MYO1F, MYO7A, MZF1, NAALAD2, NACC2, NARF, NATD1, NAV1, NAV2, NBEA, NCMAP, NDP, NDRG1, NDRG4, NDST3, NEB, NECTIN1, NELL2, NES, NEURL2, NHERF1, NHLRC4, NINJ1, NINJ2, NINL, NIPSNAP1, NKAIN2, NLGN3, NME3, NMNAT2, NMRK1, NNMT, NOL3, NOX5, NOXA1, NPAS1, NPAS2, NPC1, NPDC1, NPR3, NPTXR, NPY1R, NQO1, NR1H3, NR2F1, NR2F6, NR4A2, NRP1, NRP2, NRXN3, NWD1, NYAP1, OAS1, OAS2, OASL, ODAD1, ODAD3, ORAI2, ORAI3, OSCP1, OTUB2, P2RX1, P2RX6, P2RY6, P3H4, PAK6, PARM1, PARP9, PBX1, PBXIP1, PCBP3, PCDH1, PCDH17, PCDH18, PCDH20, PCDHB10, PCDHB11, PCDHB14, PCDHB2, PCDHB7, PCDHGA1, PCDHGA10, PCDHGA11, PCDHGA4, PCDHGA7, PCDHGA9, PCDHGB2, PCDHGB3, PCDHGB7, PCSK4, PCSK9, PDCD4, PDE2A, PDE4B, PDE4D, PDGFRB, PDGFRL, PDK1, PDK2, PDK4, PDZD7, PELI1, PELI2, PELI3, PEX11A, PFKFB4, PGGHG, PHETA1, PHF21A, PHLDA1, PHOSPHO1, PIEZO2, PIK3C2B, PIM2, PINLYP, PIP5K1C, PIP5KL1, PIWIL4, PKHD1, PKIB, PLA2G6, PLA2R1, PLAG1, PLAT, PLCD1, PLCD4, PLD1, PLEKHA4, PLEKHB1, PLEKHG5, PLEKHH2, PLIN3, PLIN4, PLLP, PLOD2, PLPP5, PLSCR4, PLXDC2, PLXNA4, PLXNB1, PLXNB3, PLXND1, PNPLA2, PNPLA7, PNRC1, PODNL1, POFUT2, POLD4, POR, POU3F2, PPARA, PPARGC1A, PPFIA2, PPFIA4, PPFIBP2, PPM1N, PRDM1, PROS1, PRR19, PRR5L, PRSS1, PRSS3, PRSS35, PRXL2A, PSD3, PSORS1C1, PTGES, PTGS1, PTPRR, PTPRS, PYCARD, PYROXD2, QPCT, RAB17, RAB31, RAB37, RABAC1, RAC2, RAET1E, RAET1G, RALGDS, RALGPS1, RARG, RASD1, RASGRF1, RASSF4, RASSF6, RBM47, RCAN2, RCOR2, RDH5, REC8, RELL2, RESF1, RGL1, RGL3, RGS14, RGS4, RHBDL1, RHOB, RHOD, RHOJ, RHPN1, RIC3, RILP, RIMKLA, RNASET2, RNF103, RNF122, RNF144A, RNF149, RNF208, RNF224, RNF24, RNF44, RNLS, ROBO1, ROM1, RORA, RORB, RPGRIP1, RRAD, RSPH3, RTBDN, RTL5, RTL8C, RTN2, RYR2, S100A2, S100A3, S100A4, S100A5, S100A6, S1PR2, SACK1A, SALL2, SAMD5, SAP30L, SARAF, SARDH, SARM1, SAT1, SAT2, SATB1, SC5D, SCD, SCG2, SCN1B, SCN3A, SCNN1A, SCP2, SCRN2, SDC3, SEC24A, SEC31B, SEL1L3, SELENBP1, SELENOM, SELL, SELPLG, SEMA3F, SEMA6B, SERPINB1, SERPIND1, SERPINI1, SETBP1, SFRP1, SFXN3, SGCB, SGSH, SH3BP2, SH3PXD2A, SH3TC2, SHC4, SHISA2, SHISA4, SIGLEC15, SIN3B, SKAP2, SLC12A7, SLC14A1, SLC16A2, SLC16A3, SLC17A5, SLC1A1, SLC20A1, SLC22A3, SLC23A2, SLC25A27, SLC25A37, SLC26A11, SLC27A1, SLC2A11, SLC2A3, SLC2A6, SLC35E2B, SLC37A2, SLC38A10, SLC43A2, SLC44A5, SLC47A1, SLC47A2, SLC49A3, SLC4A11, SLC4A3, SLC5A3, SLC67A1, SLC6A9, SLC7A7, SLCO4A1, SLCO4C1, SLFN5, SMAD6, SMIM14, SMIM15, SMPD1, SMPDL3A, SNCG, SNED1, SNTB1, SNX30, SOBP, SOD3, SORCS2, SOS2, SOX13, SOX2, SOX4, SPACA9, SPAG4, SPAG8, SPATA17, SPDEF, SPEG, SPINK4, SPINT1, SPIRE2, SPNS2, SPOCK3, SPON2, SPRED1, SPRED2, SPRED3, SPRY4, SPSB1, SPTB, SQSTM1, SREBF2, SRGAP3, SRPX2, SSBP2, SSH3, SSPN, SSU72, ST13, ST3GAL1, ST6GAL1, ST6GALNAC2, ST6GALNAC4, ST8SIA4, ST8SIA5, STC1, STEAP3, STING1, STX6, SUFU, SULT1C2, SYNGR2, SYNGR3, SYNJ2, SYT11, SYT12, SYT2, SYTL2, TAGLN3, TBC1D16, TBC1D17, TBC1D19, TBXA2R, TBXAS1, TCEA3, TCF4, TCF7L2, TCN1, TCN2, TCP11L2, TDRD6, TECPR2, TENT5C, TEP1, TESC, TET1, TFF1, TFF2, TFF3, TGFB1, TGFBR2, THAP2, THBS3, THEMIS2, THRA, TIGD6, TIMP3, TIMP4, TJP3, TK2, TLCD2, TLE3, TLR9, TM7SF2, TMC8, TMCC2, TMEM102, TMEM140, TMEM158, TMEM163, TMEM187, TMEM229B, TMEM255B, TMEM38A, TMEM44, TMEM53, TMEM63B, TMEM86A, TMT1A, TNC, TNFRSF10C, TNFRSF14, TNFRSF1A, TNFRSF1B, TNFSF15, TNFSF9, TNIP1, TNK2, TNS4, TNXB, TOB1, TOGARAM2, TOX2, TP53INP1, TP53INP2, TPBG, TPCN1, TRADD, TRAF1, TRANK1, TRAPPC6A, TRAPPC6B, TRIB1, TRIB2, TRIM2, TRIM22, TRIM3, TRIM4, TRIM8, TRPV2, TSC22D1, TSC22D3, TSC22D4, TSNAXIP1, TSPAN13, TSPAN8, TSPAN9, TSPOAP1, TTC21A, TTN, TTYH3, TUBA1A, UBA7, UBE2H, UCN2, ULK1, UST, VAMP1, VAMP8, VASH1, VASN, VAT1, VEGFA, VGLL4, VIPR1, VLDLR, VPS39, VPS4B, VPS9D1, VSIG1, VSIG10L, VSNL1, VSTM2L, VSX1, VWA7, WBP1, WDR26, WDR37, WDR97, WFDC3, WHRN, WIPI1, WNT2B, XBP1, XDH, XKRX, YIPF1, YIPF4, YPEL3, YPEL4, YPEL5, ZBTB20, ZBTB40, ZBTB7A, ZBTB7B, ZCCHC14, ZCCHC24, ZDHHC11, ZER1, ZFAND5, ZFTA, ZG16B, ZMAT4, ZNF117, ZNF138, ZNF214, ZNF251, ZNF254, ZNF396, ZNF429, ZNF436, ZNF462, ZNF467, ZNF480, ZNF493, ZNF503, ZNF528, ZNF580, ZNF652, ZNF680, ZNF860, ZNF862, ZNF880
Column: 41467_2022_34559_MOESM3_ESM.xlsx-Figure_2-Unnamed_8

Genes (896): ABCB10, ABL2, ACO1, ACTR2, ADAMTS1, ADAMTS16, ADAMTS6, ADCY3, ADCY9, ADISSP, ADSL, AEN, AGK, AGMAT, AGPAT5, AHCY, AIMP2, AKAP12, ALDH1B1, ALDH5A1, AMOTL2, ANAPC1, ANK1, ANKRD1, ANKRD33B, ANKRD40, ANKS6, ANLN, ANXA3, AOX1, AP1S2, AP2B1, ARHGAP10, ARHGAP11A, ARHGAP19, ARHGEF26, ARHGEF39, ARL10, ARSJ, ASAP1, ASF1B, ASPNAT, ASRGL1, ATAD2, ATAD3A, ATAD3B, ATAD5, ATP5MC1, ATP6V1D, ATPSCKMT, ATRIP, AURKA, AURKB, AXL, B3GALNT2, BAG2, BASP1, BCAS2, BCL2, BEND3, BEND4, BICC1, BLM, BLMH, BMAL2, BOLA3, BOP1, BORA, BRCA1, BRI3BP, BRIP1, BRIX1, BTG3, BUB1, BUB1B, BUD13, BYSL, C12orf75, C1GALT1, C1QBP, C5orf34, C9orf40, CAD, CALM1, CAP2, CARNMT1, CASP7, CAV2, CCBE1, CCDC138, CCDC14, CCDC190, CCDC51, CCDC6, CCDC86, CCN1, CCN2, CCNA2, CCNB2, CCNE1, CCNF, CDC20, CDC23, CDC25A, CDC25C, CDC45, CDC6, CDC7, CDCA2, CDCA3, CDCA4, CDCA5, CDCA7, CDCA8, CDH4, CDIN1, CDK1, CDK6, CDKL1, CDT1, CENPH, CENPI, CENPK, CENPL, CENPM, CENPN, CENPO, CENPP, CENPQ, CENPW, CEP15, CEP55, CEP76, CEP78, CERK, CGAS, CHAC2, CHAF1A, CHAF1B, CHEK1, CHPT1, CHUK, CIAO2A, CILK1, CIP2A, CKAP2L, CKS1B, CLASP2, CLCN4, CLIC5, CLINT1, CLMB, CLN6, CLSPN, CLUH, CMIP, CMSS1, CNKSR3, CNOT9, COL12A1, COMMD2, COQ2, CPA4, CPNE2, CPS1, CSF2, CSPG5, CSTF2, CTNNAL1, CTPS1, DARS2, DAW1, DCLRE1B, DDAH1, DDIAS, DDX10, DDX31, DDX39A, DDX47, DDX55, DDX56, DEK, DENND6A, DEPDC1B, DHFR, DHX37, DIAPH3, DIMT1, DIS3L, DKC1, DKK1, DLK2, DNA2, DNAJC9, DNMT1, DPH2, DSCC1, DSN1, DTL, DTYMK, E2F1, E2F2, E2F4, E2F8, EAF1, EARS2, EBNA1BP2, EDN1, EDNRA, EEA1, EEF1E1, EEF2KMT, EFEMP1, EFTUD2, EHD4, EIF2B2, EIF2S2, EIF3J, ELK4, ELOVL7, EME1, EMG1, ENC1, ENOPH1, ENTPD5, ENTR1, EPAS1, ERCC2, ERCC6L, ERFE, ERI2, ERLIN1, ESPL1, ETS1, EVI2A, EXO1, EXOSC2, EXOSC3, EXOSC5, EXOSC8, EZH2, F3, FAM111A, FAM111B, FAM120A, FAM216A, FAM81A, FANCA, FANCE, FANCG, FANCI, FARSB, FASTKD1, FASTKD2, FASTKD3, FAT3, FBL, FBP1, FBXO28, FBXO43, FBXO5, FBXO7, FDXACB1, FECH, FEN1, FERMT1, FGF1, FGF5, FH, FHL2, FIRRM, FJX1, FKBP4, FKBP5, FLG, FPGT, FRS2, FST, FSTL1, FSTL3, GADD45B, GALNT11, GALNT14, GAR1, GCSH, GEMIN4, GEMIN6, GEN1, GFM1, GGCT, GINS1, GINS2, GINS3, GLTP, GMCL1, GMNN, GMPS, GNA11, GNB4, GNL3, GOLGA7, GPATCH4, GPD1L, GPHN, GPN3, GPR3, GRHL1, GRPEL1, GTF2H2, GTPBP4, GUCY1B1, GULP1, H2AC11, H2AC12, H2AC14, H2AC15, H2AC20, H2AC21, H2AC4, H2AC6, H2BC11, H2BC12, H2BC14, H2BC15, H2BC17, H2BC18, H2BC21, H2BC5, H3C1, H3C10, H3C13, H3C2, H3C3, H4C1, H4C2, H4C8, HASPIN, HAT1, HAUS1, HAUS2, HAUS5, HAUS7, HCCS, HDAC9, HELLS, HHEX, HHIP, HIVEP1, HJURP, HMGB2, HMGN2, HMMR, HNRNPAB, HOMER2, HOXB9, HROB, HSH2D, HSPA14, HSPA8, HSPD1, HSPE1, HTR1D, IFRD2, IGFBPL1, IL11, IL12A, IMP4, IMPDH2, INCENP, IQGAP3, ITGB2, JDP2, JKAMP, JPH1, KATNAL1, KATNB1, KHDRBS3, KIF15, KIF18B, KIF20A, KIF22, KIF23, KIF24, KIF2C, KIFBP, KIFC1, KISS1, KLF15, KLHDC4, KLHL42, KNTC1, KRT80, LACTB, LAS1L, LEF1, LIG1, LIG3, LIMA1, LIMCH1, LIMK2, LIN52, LITAF, LLPH, LMNB1, LMNB2, LOXL3, LPAR1, LRP11, LRR1, LRRC20, LRRC8D, LSM3, LSM6, LTV1, LYAR, LYPD6, MAD2L1, MAEA, MANEAL, MAP3K1, MAP3K9, MARCKS, MARS2, MASTL, MAT2B, MB21D2, MBOAT2, MCIDAS, MCM10, MCM2, MCM3, MCM4, MCM5, MCM6, MCM7, MCM8, MCMBP, MCU, MDN1, ME2, MED14, MELK, MEST, MIS18A, MKI67, MLH1, MMD, MMS22L, MND1, MRPL19, MRPL24, MRPL3, MRPS27, MRPS30, MRPS35, MRS2, MRTO4, MSH2, MT1X, MTA2, MTBP, MTERF3, MTFR2, MTHFD1, MTHFD1L, MTHFD2, MTMR2, MUSK, MYBBP1A, MYBL1, MYBL2, MYC, MYH10, MYO19, MYO5B, NASP, NCAPD3, NCAPG, NCAPG2, NCAPH, NCAPH2, NCS1, NDC80, NDUFAF4, NDUFB5, NEIL2, NEIL3, NEMP2, NFU1, NFYB, NHP2, NIP7, NKRF, NLE1, NME1, NOC3L, NOCT, NOL6, NOLC1, NOP14, NOP16, NOP2, NOP56, NOP58, NOPCHAP1, NPM1, NPM3, NR2C2AP, NR4A1, NSD2, NUCLEOLIN, NUDT13, NUF2, NUFIP1, NUP107, NUP188, NUP205, NUP35, NUP37, NUP42, NUP54, NUP62, NUP85, NUP93, NUSAP1, NXT1, OCLN, ODC1, OGFOD1, OIP5, OPA1, OPN3, ORC1, ORC6, OSBPL3, OSBPL6, OSR1, OXCT1, OXTR, P3H2, PA2G4, PAICS, PAK1IP1, PAQR4, PARP1, PARP2, PASK, PATZ1, PAWR, PAXIP1, PBK, PCLAF, PCNA, PDCD11, PDCD5, PDE12, PDE3B, PDE8B, PDGFA, PDLIM3, PDSS1, PDZD2, PES1, PFAS, PFKFB2, PGM2L1, PHB1, PHB2, PHETA2, PHF19, PHF5A, PHF7, PHLDB2, PHLPP2, PHTF2, PI4K2B, PIF1, PIGB, PIGW, PINX1, PITPNB, PKN3, PKP4, PLAC8, PLAU, PLK1, PLK2, PLK4, PMP22, PMS1, PNMA1, POGK, POGLUT3, POLA2, POLD1, POLD3, POLE, POLE2, POLE3, POLQ, POLR1A, POLR1B, POLR1E, POLR1G, POLR3G, POP1, PPIH, PPIL1, PPM1G, PPP2CA, PPRC1, PRC1, PRCP, PRDX3, PRICKLE1, PRIM1, PRKAG2, PRKDC, PRKG1, PRMT3, PROSER2, PRPF4, PRPS2, PRR11, PRR16, PRXL2C, PSAT1, PSIP1, PSMB2, PSMC3IP, PSMG1, PSRC1, PTDSS1, PTGER4, PTPRF, PUS7, PUS7L, PWP2, PXMP2, QDPR, RAB12, RAB15, RAB39A, RAB5A, RAB8B, RABEPK, RACGAP1, RAD51, RAD51AP1, RAD51D, RAD54B, RAD54L, RANBP1, RB1, RBBP7, RBM18, RBM28, RBMS1, RCC1, RECQL4, RFC2, RFC3, RFC4, RFC5, RFFL, RFTN1, RFWD3, RGS20, RHNO1, RIBC2, RIMKLB, RIOK1, RIOX2, RMI1, RNASEH2A, RNF144B, RNF2, RNF20, RNF41, RPL22L1, RPL26L1, RPP40, RPS20, RRAS2, RRM2, RRP12, RRP9, RSL1D1, RSL24D1, RTKN2, RUMY2, RUVBL1, RUVBL2, SAAL1, SACK1D, SACS, SAMD4A, SAR1B, SBDS, SCFD2, SCML2, SDK1, SELENOI, SEMA3D, SEMA3E, SERBP1, SF3B3, SFMBT1, SFXN2, SGK1, SGO1, SH2D5, SHCBP1, SHMT2, SIK1, SIKE1, SKA1, SKP2, SLC15A4, SLC25A13, SLC25A19, SLC25A22, SLC25A24, SLC25A3, SLC35G1, SLC37A4, SLC5A6, SLC7A5, SLC9A6, SLF1, SMIM13, SMPD3, SMYD2, SMYD4, SNAI2, SNRNP25, SNRNP27, SNRPC, SNRPD1, SOCS2, SPAG5, SPC24, SPDL1, SPTSSA, SRM, SRP9, SSR3, SSRP1, ST6GALNAC5, STK39, STMN1, STOML2, STS, STX18, STYK1, SUB1, SUSD4, SUV39H1, SUV39H2, SYDE2, TACC3, TAF4B, TAF5, TAGLN, TAGLN2, TANGO6, TATDN1, TBC1D14, TBC1D2, TBC1D9, TBCCD1, TBL1X, TCF19, TCOF1, TCP1, TDG, TEAD4, TEDC2, TENM2, TENT5B, TFAP4, TFDP1, TFRC, TGFB1I1, THAP12, THBS1, THRB, TICRR, TIMCC, TIMELESS, TIMM10, TIMM17A, TIMM21, TIMM50, TIMM9, TIPIN, TK1, TLCD3A, TMEM106C, TMEM116, TMEM138, TMEM184C, TMEM192, TMEM200B, TMEM201, TMEM64, TMEM74, TMPO, TNS3, TOMM40, TOMM5, TOPBP1, TP73, TPX2, TRAIP, TRAP1, TRIAP1, TRIP13, TRMT1, TRMT61A, TRMT61B, TRPC3, TSC22D2, TSPAN2, TSPAN33, TSPAN6, TSR1, TTF2, TTI1, TTLL12, TUBA1B, TUBA1C, TUBB, TUBB4B, TUBB6, TUBG1, TUBGCP3, TXNDC12, TYMS, UBE2C, UBE2E2, UBE2T, UBE2V2, UBIAD1, UBXN2A, UCHL3, UCK2, UHRF1, UNG, URB1, URB2, USP44, UTP15, UTP18, UTP4, VAMP3, VCF1, VGLL3, VKORC1L1, WDFY1, WDHD1, WDR12, WDR3, WDR5, WDR62, WDR74, WDR75, WDR77, WTIP, WWC1, WWC3, WWTR1, XPO5, XRCC2, XRCC3, XYLB, YAP1, YARS1, YEATS4, YOD1, ZBED4, ZC3H15, ZC3HAV1L, ZCCHC4, ZHX3, ZMAT3, ZNF114, ZNF22, ZNF286A, ZNF32, ZNF367, ZNF488, ZNF724, ZNF93, ZW10, ZWINT
Column: 41467_2022_34559_MOESM3_ESM.xlsx-Figure_2-Unnamed_11

Paper: PMC9643419 (part 1 of 4)
